Paper: PMC4359233
Source: Rummagene, which extracts columns of genes from supplementary tables. Genes are given as human symbols even where the study used another organism, and not in the table's order.

Column: oncotarget-06-1286.nxml--Gene_Name
Caption: Our data revealed the identity of 7**3**  113 genes with HER2-dependent POL II binding but no expression in cell lines and significant differential expression between high and low HER2-expressing breast cancer tissues (p < 0.05)IGF2RSPECC1LALG3NUMA1WDR33SEC24BTOR3ASQSTM1FABP4TM4SF1ADCY1USP2KIAA0999STK24EPHA4BST1RIF1R3HDM1RHOBTB3TLX1CCNL1PDE2ASPIBRPL10AKCNAB2ITGAERBBP7NUS1CLIC4CSNK2A2CHL1NEFHRAP1ACBSFBXO2PQLC1PTCH1WDR77THOC5TCP11L1DYNLT3FGL2TUBGCP3OTOFHSPB2VRK2RHEBRTP4GABRPVAMP3CAPN6ANKRD15STACIRS2EPB41L2CD320
Genes (55): NDUFA3, GGCT, ACAT2, SGMS1, IDH2, AP2S1, DDR1, DKK1, CNN2, RNF141, XRCC5, PPOX, TMEM94, LAD1, NCSTN, TINF2, CELSR3, SLC75A1, SDC1, CISH, GCNT1, SNAPC5, KCNK1, PFDN2, MMP15, GPC1, CTBP2, DUSP6, SLC39A1, MARK2, PRKCZ, ACOX2, XKR8, BCAR3, ADAMTS13, NSD2, VASP, ZNHIT2, BBS1, TMEM115, STK16, GOLGB1, LRRC23, CTDSP1, FNBP1L, SRPK3, TACSTD2, TES, ATP5MC1, SELENOW, PMPCA, CEP43, BRD2, HNRNPDL, GATA3

Column: oncotarget-06-1286.nxml--Gene_Name_1
Genes (55): TM4SF1, RAP1A, VRK2, SPIB, TLX1, STK24, SPECC1L, SEC24B, FGL2, RTP4, ALG3, THOC5, CD320, CBS, RHOBTB3, STAC, CLIC4, PDE2A, HSPB2, WDR33, WDR77, IRS2, TCP11L1, GABRP, KANK1, RIF1, CSNK2A2, NUS1, RPL10A, EPHA4, CAPN6, OTOF, TOR3A, NUMA1, PTCH1, FBXO2, NEFH, EPB41L2, TUBGCP3, IGF2R, CHL1, ITGAE, R3HDM1, USP2, BST1, FABP4, VAMP3, CCNL1, SLC66A2, RHEB, ADCY1, SQSTM1, DYNLT3, RBBP7, KCNAB2
